Paper: PMC4716680
Source: Rummagene, which extracts columns of genes from supplementary tables. Genes are given as human symbols even where the study used another organism, and not in the table's order.

Column: main.nxml--Closest_Transcript
Caption: the wild-type, all four variants independently resulted in altered predicted transcription factor binding sites (**Table 3**)  In Silico Analysis of Disease-Associated Variants in the OVOL2 Promoterc.−339_361dup (Family BR1)ELK1GRHL1SLC2A4RGFLI1ZNF239RELZNF143DMRTA2RABL6RFX3TSP1EGR1ATF2SRFETS1
Genes (5): BANF2 OVOL2 SEC23B SLC24A3 SNX5

Column: main.nxml--TF
Genes (16): ATF2 DMRTA2 EGR1 ELK1 ETS1 FLI1 GRHL1 RABL6 REL RFX3 SLC2A4RG SP1 SRF TBXT ZNF143 ZNF239
